Paper: PMC9166435
Gene lists read by software from the paper's tables and supplementary files (Rummagene). Names were converted to human gene symbols, whatever the organism studied; row order is not kept.

Column: 13046_2022_2404_MOESM4_ESM.xlsx-rbp_info1109-Additional_file_4_RNA-binding_proteins
Caption: to interact with different proteins, and subsequently influence the functions of the associated proteins [12–1**4**]  Additional file 4. RNA-binding proteins
Genes (1340): FAU, GPX4, IFIT2, SECISBP2, UTP25, DHX9, TNPO1, EIF3D, PAXBP1, DDX51, TMSB4X, RBM5, TRMT10A, APEX1, MAGOHB, NAT10, FUS, RPL4, NPM3, RPL37A, MYH9, MBNL2, DAZAP1, MRPL41, ZNF579, NOL7, H1-0, RBM17, PAPOLB, PRKRA, SLC25A5, ARCN1, LSM3, NBPF10, SUPT16H, ZBTB11, MEPCE, SLX9, DROSHA, U2AF2, NOP14, TNS1, EIF4E, MRPL44, DDX5, ZNF326, DAZ4, RBM6, PARP1, CLK3, SNRPE, CCDC12, ZNF598, GTPBP4, NHP2, GSPT1, PTBP2, SAMD4A, TRMT6, FSCN1, LSM14B, NOP9, MRPS15, NXF1, MRTO4, LARP1B, CDK12, RRP9, PRDX1, PRPF8, MRPS31, XRCC5, SRRM4, SNRNP48, CWC22, RPL26, HNRNPA1L2, PAK1IP1, AFF2, ZC3H15, MKRN1, FASTKD4, CKAP4, DIAPH1, RPL17, KHDRBS1, RBPMS2, SRSF5, SCG3, EXOSC10, PSMD4, DHX34, FASTKD2, PEG10, HNRNPA3, VCP, BZW2, MRPS27, HSPG2, FAM120C, NOL10, H1-2, CLNS1A, NKRF, EIF5A, HNRNPA2B1, PPIH, RSRC2, HNRNPD, API5, SND1, EIF2AK2, TUT4, MRPL10, RTF1, RBMS1, FKBP3, SRPK1, H1-3, NUFIP2, SRSF8, MRPL20, NGDN, RPL11, FSAF1, GOT2, HSPA8, FXR2, TBL2, RBM8A, HSPD1, SEC61B, DDX18, CCT4, TRMT2A, RPL35, CPSF1, RPL36, KCTD12, SMN1, NACA2, TRMT1L, NUCLEOLIN, XRN1, FAM133B, TCF25, HUWE1, MRPL13, PABPC5, MRM1, RPL27, MRPS7, GNL3L, SRP68, BRDT, RBMX2, SLC16A3, RPL3, RPUSD3, CISD2, DCN, CELF4, RPL23, EIF4E2, ESF1, PEF1, YARS1, MRPL14, STAU2, CSTF1, MKI67, PDCD7, DDX28, RC3H1, RPL24, BST2, PRPF6, MYO18A, ZNF638, CPSF2, RRP1, MKRN2, SRSF12, MARK2, EMG1, CLK2, MRPL15, NOSIP, DNM1, TRUB2, CD2BP2, PABPC4L, HNRNPU, RPL8, TAGLN2, RPS6, MTDH, ADARB2, NUSAP1, MTO1, ZCCHC8, SRP19, MRPS23, PSMC1, SF3B5, CSTB, NOMO2, CCDC137, TXN, PAPOLA, GEMIN8, C2orf15, ARHGEF1, RBM7, PPP2R1A, HSP90AA1, EIF4B, A1CF, RAVER1, SCNM1, ACAA2, SAMD4B, DDX6, SF3B4, GLRX3, RPS3A, HADHB, TTF2, SRRM3, ZC3H7A, SCAF4, RBMX, TCOF1, MTERF1, CRKL, DDX41, AGO3, KRI1, PPIB, ELAC2, SAP18, ARL6IP4, UBE2N, PCBP3, ENO1, ROCK2, PARP12, RBM42, RPL14, DUSP11, PRPF31, SRFBP1, NMT1, SREK1, ERAL1, MRPL40, TNRC6A, CPSF3, HTATSF1, FIP1L1, BUD31, RRS1, ZFP36L1, BZW1, RPS7, MDH2, ECH1, UTP3, LGALS1, RRAGC, NSUN5, CLTC, RPS27A, LSM1, FBRSL1, DHX36, UBTF, MSI1, EWSR1, RTCA, MACF1, CDC42EP4, PUS1, PFN1, EIF3CL, RTN4, PRPF38A, MBNL1, PCSK9, POLR1E, FKBP4, TFB1M, PPAN, RBM11, PWP1, BCAS2, ZNF622, CELF6, KHSRP, JUN, H1-5, LSM14A, SF1, COL14A1, POLDIP3, LGTN, FBLL1, CORO1A, CCT3, CIRBP, TCERG1, NOP58, SUGP1, POLR2J, ADK, FUBP1, SRP72, NOL12, TUT7, PUS7, SART1, SNRPC, RPL13A, TRIM28, TES, RBMY1J, TEFM, NAA15, HNRNPCL1, MYO5A, DDX54, HNRNPC, YTHDF2, RBMY1E, SPATS2, ZNF138, SREK1IP1, FARSB, THRAP3, FASTKD3, DCAF13, TCP1, C12orf43, PES1, P4HB, RBM15, SECISBP2L, RBM47, EXOSC4, TPT1, PURG, POP1, UBE2O, EIF3H, YJU2, RPS18, RBM28, DUS3L, EFTUD2, HSP90B1, HMGB1, PABPC3, MRPL9, ZCCHC3, PEBP1, CDC5L, RPUSD2, LRRC47, UTP15, GRWD1, MTCL1, CFAP20, UTP11, NOP2, SSR1, RRP8, RPGR, UTP18, SNTB2, YWHAE, DDX23, TSLIG3A, FTSJ3, HMG20B, RSRC1, SRSF1, PPIA, PCBP2, PDAP1, CSRP1, CCT6A, POP7, HMGN2, RBM23, LRPPRC, HSPA5, ELAVL1, CPSF6, TENT5A, CCDC9, PHF5A, EIF1, SF3B6, PRRC2B, HEATR1, PRMT5, TIAL1, WDR46, EED, RRP7A, WDR83, PRRC2C, SMNDC1, RPS27L, NCBP2, ELAVL4, THOC6, LARP4, NDUFV3, DKC1, MRPS5, SF3B2, UPF1, SCAF8, PCDHGA9, KTN1, TSEN54, PRPF40A, SRSF11, SUPT6H, FARSA, RPS26, ZC3H4, MAPRE1, TUT1, NOP16, RBM4, PABPC1, QKI, SLC35G6, KPNA2, POLR2L, ANKRD17, DDX47, ZMAT2, SYNE1, ZFC3H1, CNOT4, RPS11, TPI1, CSTF3, DDX39B, DYNC1LI1, IMP4, VIRMA, TUBB, RPS25, RPS23, ATXN2, SRP14, TDRD3, SON, CWC25, RTRAF, RRP12, RPL36A, DNTTIP2, MAK16, SRSF10, PLRG1, ADARB1, ALG13, DHX30, RBMY1D, SRSF7, EEF1A1, PQBP1, APOBEC3F, HNRNPAB, UPF3B, ALDOA, SFPQ, NUP42, ESRP2, XRCC6, MRPL45, EIF3L, PRPF40B, TRMT10C, EIF5B, H4C15, PCF11, MRPL3, PPIL1, ISY1, NCBP3, MANF, PDIA6, SPATS2L, SRPK3, CAST, NUCKS1, RPL21, POLR2E, PCBP4, SSRP1, DHX38, RPL7A, FAM50A, CGGBP1, ZNF385A, DDX1, PPRC1, LIN28A, APOBEC3C, MAZ, PUM1, CASC3, HNRNPF, DDX55, DUSP14, HLTF, NOA1, BAG4, HSPA1A, SF3A3, HSPA9, FASTKD5, RPS17, GCN1, PNO1, HNRNPK, PNPT1, MYBBP1A, SURF2, SNRPB, ZNFX1, RPL29, ZYX, LSM7, WDR43, PTBP1, SAMSN1, MRPL19, ZFR, ZCCHC7, SUPT5H, HSD17B10, HDGF, ALDH6A1, RBMXL1, BUD23, SLC3A2, UCHL5, UBFD1, YBX1, UNK, UTP20, RBM24, C19orf47, EIF4G1, SYNCRIP, PATL1, RPS15A, MRPL27, MTHFSD, PNN, PPP2CA, ANXA7, NUDT21, RDX, RPF1, POLR2C, TEX10, RRP36, EIF2S1, NFX1, RPL12, HSP90AB1, TFIP11, SPTBN1, ABT1, RSL1D1, RALY, CCDC59, GTPBP10, ZC3H14, RBMY1A1, RPS13, DDX42, RPS16, DHX8, RPL7L1, SNIP1, USO1, THOC5, GRSF1, ENOX1, PRP4K, EIF1B, IGF2BP3, UBE2D1, SARNP, NAP1L4, H4C8, RPS3, NOL3, GRN, LUC7L, RADX, SFSWAP, RBM45, EIF4A1, RPL30, RCC1L, APEH, EIF1AX, BICC1, NACA, MTREX, USP39, YTHDC1, SPEN, THOC3, RBMS2, PTCD3, AKAP8, TXNL4A, OASL, YLPM1, MDN1, TRPT1, TENT4B, RNPC3, SDAD1, PNISR, LARP1, PWP2, COA6, MEX3A, SUPV3L1, EPPK1, DHX15, SART3, XRN2, GFM1, RPUSD4, IMP3, G3BP1, YWHAZ, RBM39, AATF, SRRM2, SNRPB2, ELAVL3, ALKBH5, CELF3, SRRT, CIRSR, MRPL1, PIN4, PSIP1, CPEB2, LSM6, KRT18, RRP15, THOC1, POLR2K, ACTB, AKAP1, HERC5, EXOSC1, HNRNPR, HMGB3, EIF5A2, CDK13, AQR, POLR2H, GSPT2, RPL27A, YTHDC2, DAZ2, PHF6, DAZL, DNAJC21, DIMT1, ELAPOR1, UTP14A, RPL28, CFAP65, SRSF3, SRSF6, FASTKD1, NOM1, AHNAK, CS, MRPS12, SPTAN1, SSBP1, CMSS1, ASS1, GTF2E2, RPL15, PRPF18, DDX50, PPIL4, RBBP6, CHERP, DHX16, NME1, SEC23IP, SRRM1, CLP1, YTHDF1, KPNB1, USP10, NPM1, RNPS1, CHD2, GDI2, HNRNPUL2, RPP25L, EIF2S2, MEX3D, SRP54, PRRC2A, ILF2, MRPL39, CELF5, IFIT5, METAP2, XPO1, DDX3X, HARS2, L1TD1, WDR75, RBMY1B, TGS1, CEBPZ, BYSL, MRM3, MBNL3, RPL19, CACTIN, RPS19, TOP2A, RBMXL2, MECP2, LTA4H, SLU7, CCDC9B, ZFP36, RTCB, ETF1, IGF2BP2, DDX20, CALR, EIF3J, CPNE3, STRBP, LLPH, HELZ, GRB2, SF3B1, LRRC59, RAN, RPL10, SLIRP, IMMT, SLBP, SEC63, XPO5, U2AF1, ZCCHC24, TRAP1, EZR, POLR2B, SEC61A1, SNW1, GANAB, DHX35, POLRMT, PPIL2, DDX31, RPL31, PPP1R8, PDIA4, KHDRBS3, AKAP17A, MRPS30, PUF60, SNRPF, HMGCS2, GTF2F1, CCAR1, TFB2M, RBM27, RBM33, RBM41, HDAC2, LARP4B, DUT, CHTOP, RPSA, RPL6, SNRNP70, RBM22, DHX33, TRA2B, SNRPD1, TNRC6B, DDX49, FNDC3A, EIF3A, SUMO2, BOP1, SF3A1, ZFP36L2, DMGDH, PURA, SLTM, RPS15, CWC27, SRSF4, ATP5F1C, LGALS3, HNRNPL, RPS14, ALDH18A1, PPIG, C4BPA, RPL32, SNRPG, R3HDM2, ZNF593, RPS2, SAFB, LSM2, ZRSR2, CCAR2, RPN1, UBE2I, RBM19, NOC2L, C11orf68, RPL18A, HLA-A, AEN, UTP4, ATXN2L, UBE2L3, WDR25, ISG20L2, PRPF19, RBM38, ANKHD1, PRMT1, HOXB6, MRPL42, ZC3H7B, H1-4, REPIN1, ANP32A, NASP, UTP6, TRA2A, RBFOX3, NAF1, RBPMS, RPP30, MTPAP, ZC3HAV1, RPS4X, SMG1, POU5F1, PSPC1, CELF2, PABPC4, SNRPD2, STIP1, HMGN5, FBL, HEXIM1, NOMO1, EIF4ENIF1, GEMIN6, CPEB3, URB1, MRPL22, NOL6, THUMPD1, HNRNPA1, MRPS26, SMC1A, CLK4, ZC3H8, BTF3, TFRC, GIGYF2, MEX3B, SUB1, EEF1G, ILF3, DDX46, GTF2F2, SNRNP35, NOMO3, S100A4, SAFB2, THOC2, RBMS3, PPP1R9B, TUFM, NOVA2, RAVER2, FLNA, WTAP, YTHDF3, ZNHIT6, PRMT7, PPP1CC, MRPL4, RPL22, EXOSC6, CHD3, FAM120A, CWC15, SBDS, ESRP1, PRPF3, MRPL11, PRKDC, DNAJC8, HMGB2, ACTN4, ZRANB2, SMU1, FLNB, PPP4R2, GNL3, DARS1, AGO1, RPLP0, WDR77, ZCCHC9, MRPS35, ATP5F1A, POLR2D, C1QBP, CSTF2T, TASOR, NONO, C1orf35, RAMAC, RPS27, FCF1, NUDT16L1, ZC3H18, WBP4, PPIE, LARP7, POLR1G, PRPF39, RBM15B, UBAP2L, CTNNBL1, DEK, MRPL37, MRPL21, HNRNPM, UTP23, PTCD2, EIF4A3, WBP11, RPL13, EEF2, GPATCH1, RALYL, RBM34, RPL10A, HNRNPDL, NKAP, RBM14, PARN, TXNL4B, MEX3C, RPS28, LBR, RC3H2, WDR36, H1-10, CAVIN1, ERI3, TPR, PTPN1, GNL2, PABPN1, CTNNA1, JMJD6, RIDA, RBM25, OTUD4, POLR2G, NOC4L, TRIP6, CNOT1, PRR3, PTCD1, LRP1, TSR1, CSTF2, HSPE1, HNRNPH2, C14orf93, ALYREF, ESS2, MAP3K20, TSFM, MRPS21, TBL3, ZNF106, WDR3, BRIX1, RPS21, HSPB1, NOP53, IFI16, EIF5, FASTK, DDX21, NAA38, DDX27, PKM, RARS2, MRPS24, MRPS11, DHX29, TOP3B, CCDC86, LUC7L2, NSA2, DHX32, RBMY1F, SUGP2, ZCRB1, HNRNPH3, IVNS1ABP, ZC3H11A, CAPRIN1, NOC3L, KRR1, G3BP2, SORBS2, SNRPN, MOV10, MAGOH, RBM12, NAP1L1, TSEN34, DIS3, HSPA1L, AKAP8L, PPIL3, PA2G4, TSNAX, KNOP1, FLYWCH2, PRPF4, TMA16, EIF4H, TRIM25, CNN3, EIF4G3, MFAP1, RBFOX2, USB1, REXO4, PUM2, PHAX, PUM3, RPS5, ADD1, SNRPA1, TBCA, ACTN1, RBM12B, RBM3, HNRNPLL, LSM5, ABCF1, RPS10, NOL8, RRP1B, TRMT1, OLA1, MRPS9, RBM46, TIA1, PYM1, RPL35A, ZMAT3, RBM4B, HNRNPUL1, SRPRA, FASN, LYAR, YBX2, THOC7, MAP4, UBAP2, ZMAT5, DIDO1, DBR1, SNRNP27, MRPL28, SNRPD3, IPO5, NQO1, MTIF2, SRSF9, LAS1L, DDX10, EIF3E, TACO1, DAZ1, PDCD11, POLR1F, FUBP3, EXOSC9, HEATR6, APOBEC3B, BCCIP, SARS2, PLEC, POLR2F, DZIP3, CHLSN, TRIM56, MRPL32, CHCHD1, NELFE, POLR2I, PPARGC1A, RPS19BP1, NSRP1, RIMS1, HELZ2, SNRNP200, NGRN, MRPS28, YWHAH, GPATCH8, TCF20, SUMO1, CPSF4, STRAP, CDC40, PDIA3, SYF2, KYAT3, EXOSC2, RPS12, TWF2, FYTTD1, NOLC1, MCAT, STXBP1, U2AF1L4, IGF2BP1, CCDC124, XIRP1, DDX56, NCBP1, GPATCH4, FNDC3B, DSP, TOP1, SNRNP40, MPHOSPH10, CRNKL1, SELENOH, C1orf52, WDR6, EDF1, MRPS18C, RPS8, HDLBP, CPSF7, BCLAF1, PPHLN1, EIF3G, LSG1, NLRP11, MYEF2, EBNA1BP2, YWHAG, MATR3, FDPS, PKN2, ASCC3, RBM20, NCOA5, PTRH1, RRBP1, TSEN2, CNBP, GTPBP1, SSBP3, NUMA1, PPP1R10, SPOUT1, SF3B3, MSI2, FAM32A, YARS2, SF3A2, EIF2D, RPL7, NMD3, CLASRP, SRPK2, RPL5, GOLGB1, DNAJC2, SSB, DCD, IBA57, ANXA2, PURB, ANXA11, CDK11B, ARF1, CDKN2A, ACIN1, ADAR, RBM10, MRPL43, U2SURP, SCAF11, DDX39A, BUD13, DDX24, LSM4, EIF4G2, NVL, PRPF38B, CPEB4, HSPA1B, ERH, TCEA1, FMR1, SERPINH1, BMS1, RPP25, DHX57, LSM10, POLR2A, XAB2, UBA1, MRPL54, SLC25A11, RP9, TARDBP, RPS24, GEMIN5, MRPL2, SRSF2, SCAF1, HNRNPH1, ANP32B, KIF1C, RCC2, CANX, PELP1, USP36, TSLIG3B, SURF6, PCDH20, NIP7, RPL22L1, APOBEC3H, HNRNPA0, ZC3H13, CCDC47, DAP3, CPEB1, KHDRBS2, STAU1, R3HDM1, SNRPA, RBM26, TRNAU1AP, GEMIN7, PCBP1, ZNF768, DYNC1H1, TAF15, NSUN2, S100A16, SUCLG1, UTP14C, TFAM, PPAN-P2RY11, SNRNP25, DDX52, RPL23A, LIN28B, NOVA1, RBFOX1, METTL16, MRPS14, WDR33, CSNK1E, GAR1, RPF2, DDX17, ZCCHC17, CLK1, LUC7L3, FRG1, ELAVL2, TPD52L2, INTS6, CSDE1, WT1, NTPCR, MYOD1, DAZ3, PPWD1, EIF4A2, UBC, KMT2C, NOL11, ZNF346, RPS9, DNAJC17, ZC3H10, ZNF207, URB2, NOP56
